Paper: PMC12074931
Gene lists read by software from the paper's tables and supplementary files (Rummagene). Names were converted to human gene symbols, whatever the organism studied; row order is not kept.

Column: Table_1.xlsx-Sheet1-NFE2L2
Genes (184): ABCC5, ABHD12, ACO1, ACSL3, ACSL4, AGPAT3, AHCY, ALB, ALOX12B, ALOX5, ALOXE3, AMN, AQP3, AQP5, ATF3, ATF4, ATG4D, ATG5, ATG7, ATP6V1G2, BAP1, BEX1, BRD2, BRD3, BRD4, BRD7, BRDT, BRPF1, CA9, CAPG, CBR1, CD44, CDC25A, CHMP6, CISD1, CISD3, CP, CPEB1, CS, CYB5R1, CYBB, CYGB, CYP4F8, DAZAP1, DCAF7, DDR2, DECR1, DHODH, DLD, DPEP1, DPP4, DRD4, DUOX1, DUOX2, EGLN2, EGR1, EIF2AK4, ELAVL1, ENO3, EPAS1, ETV4, FLT3, FTMT, FURIN, G6PD, GABARAPL1, GABPB1, GCH1, GJA1, GOT1, GPAT4, GRIA3, GSK3B, HAMP, HBA1, HCAR1, HERPUD1, HMOX1, IDH2, IFNA6, IFNG, IL1B, IL33, INTS2, IREB2, ISCU, KDM4A, KDM5A, KDM5C, KDM6B, KLHL24, LCN2, LGMN, LRRFIP1, MAP3K11, MAP3K14, MDM2, MEF2C, MFN2, MIB2, MPC1, MS4A15, MT3, MTCH1, NF2, NGB, NOS2, NOX4, NQO1, NR1D1, NR1D2, OSBPL9, OTUB1, PANX2, PARK7, PARP1, PARP15, PARP16, PARP3, PARP6, PARP9, PCK2, PEX10, PEX2, PGRMC1, PHF21A, PHKG2, PLA2G6, PLIN2, PLIN4, POR, PPARD, PRDX1, PRDX6, PRKCA, PROK2, PROM2, PTEN, PTGS2, RARRES2, RELA, RIPK1, SCD, SESN2, SIAH2, SIRT3, SLC11A2, SLC16A1, SLC25A28, SLC2A1, SLC2A8, SLC39A14, SLC39A7, SLC3A2, SLC40A1, SMG9, SMPD1, SNCA, SNX4, SNX5, STEAP3, STK11, SUV39H1, TFAP2A, TFAP2C, TFR2, TFRC, TGFBR1, TIMM9, TIMP1, TLR4, TOR2A, TRIM46, TXNIP, UBC, ULK1, USP11, VDAC2, VEGFA, WWTR1, XBP1, YTHDC2, YWHAE, ZEB1
